Paper: PMC7945297
Source: Rummagene, which extracts columns of genes from supplementary tables. Genes are given as human symbols even where the study used another organism, and not in the table's order.

Column: 12879_2021_Article_5937.nxml--cytokines
Caption: TIMP-1, MMP-9, IL33, IL5, IL4, IL25, TNF- α and MIP-1α (P > 0.05) (Table **7**)  Comparison of serum level of cytokines between patients with and without recurrent wheezing episodesIL-2TNF-αIL-4IL-5IL-13MIP-1αIL-25IL-33TSLPMMP-9TIMP-1
Genes (7): IL13, IL2, IL4, IL5, MMP9, TIMP1, TSLP
